Source: Rummagene, which extracts columns of genes from supplementary tables. Genes are given as human symbols even where the study used another organism, and not in the table's order.

Genes (19): ONECUT2 IL12B SOD1 DEFB1 TJP3 CXCL8 MGAT4B IL10 LGR5 G6PD TGFB1 EGFR SMURF2 SSTR3 CXCR6 CYP2D6 FADS3 IL1A DUSP10
Column: v1.xml-Table_1-Gene

Genes (39): CD44 CHAC1 ALG12 CDK6 AKT1 CCR6 CD14 ANXA10 ALPI ANGPTL4 CAT AHR CCL16 CCL25 CCNB3 BAX CLDN14 CHGA CCL2 ASPM ADRA2A BCL10 CDKN1A BLVRB CCL4 CD163 CCL20 CLDN3 BCL2 CCL3 CASP3 CCND1 B4GALT1 CLDN1 AURKAIP1 ADRA2B CGN ADRB2 C5AR1
Column: 12672_2026_5442_MOESM1_ESM.docx-0-ABCC4

Genes (39): CYP7A1 DNPH1 DPP7 DUOX2 CORO1B FADS3 DUSP18 DDC DEFB1 CX3CL1 FFAR2 FFAR3 CYP2D6 DCLK1 CXCL6 CXCL8 FKBP2 DAPK3 CXCL10 DUSP3 EGFR CXCL5 CYP1A2 DUSP10 CYP1A1 CYP3A4 F11R CTSD CXCL1 CXCR2 CLGN CXCR6 CXCR3 DUSP22 FABP2 CYP3A5 CLDN7 DEFB4A DUSP1
Column: 12672_2026_5442_MOESM1_ESM.docx-0-CLDN4

Genes (37): HCAR2 GPBAR1 IFNG GHRL IL10 HDAC5 FOXP3 GNMT HDAC7 HDAC9 IL17A IL18 HPGD IKBKE HDAC4 GSK3B HDAC2 IL1B HDAC8 HDAC1 GPX3 HMOX1 IL2 HCAR3 HERC5 IGFBP6 IFNL3 GLP1R GJC1 HDAC11 FOS IL1A IL12A IL12B G6PD HDAC3 GCLC
Column: 12672_2026_5442_MOESM1_ESM.docx-0-FLNA

Genes (36): LBP NQO1 KITLG MTOR NFE2L2 NLRP6 IRS1 MUC2 IL22RA2 IL4 LGR5 NR1H4 IL6 MGAT4B MAPK1 MAPK14 MGAT4A IL24 NFKB1 LYZ IL5 IL4R OCLN LEP LCN2 MAPK8 NOX1 ONECUT2 MGAM2 JUN MGAT3 MCCC1 MAPK3 IL22RA1 MYC MUC1
Column: 12672_2026_5442_MOESM1_ESM.docx-0-IL22

Genes (37): SSTR1 SLITRK6 SOD1 SLC19A3 RORA PIK3CD SIGIRR SESN3 SLC9A3 PRKCZ PDCD6IP SSTR3 SMN1 SLC26A3 REG3G SORBS2 SFN PEMT RAC1 PLIN2 SLC40A1 RHEB ST6GAL1 SMURF2 SERINC2 PIK3CA PGP PPARG RELA RNF144B PIK3CB SOCS5 SLC17A4 SLC19A2 SLC5A8 SLC22A6 PTGS2
Column: 12672_2026_5442_MOESM1_ESM.docx-0-PAK1

Genes (21): UPK3B TJP1 TLR9 TJP3 VAMP5 TLR2 XCL1 TLR3 TJP2 TLR6 THEM6 TLR4 TGFBR1 TOLLIP VDR TNF TLR5 TP53 TPH1 TGFB1 TCF7L2
Column: 12672_2026_5442_MOESM1_ESM.docx-0-SULT2A1

Genes (109): SERINC2 SORBS2 TLR5 AKT1 MGAT4B TGFB1 PAK1 CCL20 G6PD CCL25 HDAC1 NLRP6 CYP1A2 RHEB SMN1 CDK6 CYP2D6 NR1H4 GCLC F11R PGP CLDN1 CCL3 SLC5A8 PTGS2 IL24 CYP3A5 FADS3 HPGD MGAM2 CXCL10 MUC1 HERC5 OCLN HDAC8 BAX TJP3 DAPK3 CCL2 AHR IL1B FOXP3 MGAT4A TLR2 SOD1 SLC19A3 RORA FLNA CLDN7 DUSP10 VDR CXCL5 CGN IGFBP6 B4GALT1 DEFB1 IL22RA2 DUSP1 SSTR1 CCL4 FKBP2 DCLK1 IL12A PIK3CA ONECUT2 CLDN4 IFNG PIK3CD CXCR6 ABCC4 IL22 DUOX2 SSTR3 GJC1 CXCR2 CYP3A4 HDAC3 SMURF2 CXCL8 CLDN14 PPARG KITLG TGFBR1 LYZ ANXA10 IL10 XCL1 TLR6 C5AR1 FFAR2 CD163 CXCR3 ASPM CD44 TNF EGFR IL12B GSK3B UPK3B SESN3 GPX3 HDAC2 IFNL3 LGR5 IRS1 FOS IL1A CCL16 LCN2
Column: 12672_2026_5442_MOESM1_ESM.docx-1-gene

Genes (424): CAV1 SLCO4C1 CYP4B1 MYO7B TGFBI TNFRSF13C LHX1 SIT1 SCNN1B MUC4 CHDH IRAG2 CD5 CD3G CCBE1 DEFB4A FOXA2 VNN2 TBC1D10C HPGD GDNF LRRC38 WNK2 GZMM KRT76 CEACAM7 KEL GABRP MAB21L4 REM1 GPAT2 KPRP ARG1 FCGBP EYA2 CLCA4 ICAM3 HTR3A PIP CGB8 SLC7A2 SLURP1 PTCH2 AP3B2 TLE2 TAF7L LGR5 PGCKA1 GLYATL2 AMH PRH2 YAP1 TNXB CLEC10A ARHGAP26 ITK ISL1 NKX2-8 CD40LG CSF2 CCL19 WFDC2 LCE6A ZAP70 PYDC1 TMPRSS11A LCE2B TLR10 CRNN CD27 CBLN2 CD19 LAX1 CHIT1 LCE1B YBX2 ATP10B TMEM156 EXOC3L4 TESPA1 CHGB HHIPL2 TDRD9 CXCL5 AZGP1 SYNGR3 SVIP FCRLA OXER1 F3 DERL3 GAL HMSD GPR15 AREG ZYG11A AQP5 NR3C2 CXCR3 DEFB4B LTF IRX6 PRKAR2B FOXA1 PROM1 SPACA4 PLA2G2D TRAT1 RNF150 TRIML2 ADAM28 KRT15 C8G IL24 TMSB4Y JCHAIN SPINK7 ACER1 CYP2E1 KRT3 LRRC55 CLIC6 CEACAM21 PRELP LSAMP BCAR3 WDFY4 SH2D1A TMSB15A ST6GAL1 CD48 CD79A LTA LGALS2 AKR1C3 PAEP SCUBE2 CALML5 SPANXB1 GPR25 PCP4L1 NCR3 CRYM HAL SPOCK2 PCP4 KCNS1 CYP4X1 SPIB TFPI2 KRT78 TFF1 CD3E TMEM35A SLAMF6 SCGB2A1 RNF212 CGNL1 B3GALT5 CCR7 ZNF683 MRGPRX3 PAX1 ABCA4 RHBDL3 MUC21 CYP27A1 ARK2C RORB PLA2G2A LCE1C HOXA11 STOX1 MYL7 CD28 EVA1A KRT38 SPAG17 TMEM150C IFNK PDE6B BANK1 TSPOAP1 BCAS1 BCL2 IL2RG TCIM MS4A1 ZFP42 VCAM1 LTB GZMK IL17RB SPINK5 UBASH3A TF IKZF3 TMC5 CPA3 L1CAM CLDN10 SKAP1 CD22 ARNT2 KRT4 CSF2RB OCA2 PRKCB TJP3 LCE3A FEZ1 AMIGO2 ANXA10 MEI1 OR2I1 ABCA3 TEX101 CLDN3 ENDOU PLA2G4D P2RX1 C7 ZNF541 SMC1B TMEM178B GPR18 PYHIN1 MUC5B SYCE2 WNT7A SEPTIN1 PLA2G3 NT5E NKX2-3 CHRDL1 NOS2 TSPAN8 GRAP2 ZG16B PARM1 STATH NOG BMP3 ADRA2B B4GALNT1 FAM3D CRTAM FADS3 LCE2C IL21R GP2 CRISP3 FCER2 MAL P2RY10 CXCL17 CCR4 LGI2 CD8B2 SRPX RAB37 C3orf70 ABCB1 MSMB TLL1 ZDHHC11B LYZ CLGN MUC13 CD79B SNX31 KRT2 SOX8 CEACAM5 CYP4F12 SLC34A2 LAMA3 MGAT3 COL9A2 CTTNBP2 XCR1 ITGAL VPREB3 LOC102723407 SLC7A11 MAP4K1 SLAMF1 FCRL5 NLRC3 BEST2 CD37 COL4A4 CAMK2N1 FAM3B MZB1 FRZB HRCT1 TDRD10 ADRA2A SOX10 INHBA GP1BA IRF4 TCL1A MYCN ZFR2 FOXC2 SERPINB12 FOLR3 MAP7D2 MYO3A DMRTA2 DHRS2 TLX3 FUT6 NECAB2 KLRB1 LAMC2 HMGA2 PKDCC RASSF2 VEGFC TCN1 PIM2 TENT5C IL1A IGLL5 PRG4 KRT36 BTNL9 SYCP2 MMP13 PPP1R16B TAGAP SUN3 SERPINE1 GNG8 ODAPH CAPN14 ESR1 HS3ST4 ADCY5 PTPRC IKZF1 CD52 CARMIL2 OSGIN1 TMPRSS11B TCP11 SIM2 DYNAP PLEKHS1 LORICRIN TNFRSF17 CCR2 NPPC DNER GPR174 FAM107A LILRA4 PLAC8 SCN9A GPR171 APCDD1L BIRC2 PCP2 CAPN6 ENTREP1 SSTR2 CSF3 IL36A FMO2 SCNN1G PCSK1N STAP1 GFRA1 GALNT17 STAG3 KRT13 CYP4F11 IL34 ENPP6 SLC60A1 HS3ST6 PENK KLHDC8A COL21A1 IL17REL CD6 RNF183 TFF3 CGB5 BEND5 ATP13A4 FOXL1 DKK1 POU2AF1 SMOC1 SMPD3 SIDT1 CR2 NEFH SACK1E SELP KRT24 SCG5 HTR1D KIT SLC22A1 HLF EOMES TMPRSS2 ZC3H12D KCNA3 KCNF1 FMO3 FGF19 MT2A PARP15 PIGR BRME1 MYB LHX2 SELL
Column: 12672_2026_5442_MOESM1_ESM.docx-2-gene

Paper: PMC13547195
